Paper: PMC3122885
Gene lists read by software from the paper's tables and supplementary files (Rummagene). Names were converted to human gene symbols, whatever the organism studied; row order is not kept.

Column: v1.xml-Table_1-ene_Symbol
Genes (15): CCL2, HGF, HMGA2, POSTN, MTA1, CXCL12, CD44, CTSB, CCL3, MSN, HIF1A, PDPN, HMOX1, CCR7, MMP14
